Paper: PMC8617343
Source: Rummagene, which extracts columns of genes from supplementary tables. Genes are given as human symbols even where the study used another organism, and not in the table's order.

Column: mmc2.docx-2-Unnamed_0
Genes (215): A2M, ABCE1, ABCF1, ABHD11, ACTN2, AGO2, AIMP2, ALDH18A1, ALDH1A1, ANXA5, AP2A1, ARFGEF1, ARHGEF1, ASPN, ATP2A2, ATP5MG, ATP5PF, ATP6V1F, ATP6V1H, BCAS1, C1orf116, CAD, CALM1, CALM2, CALM3, CALU, CARS1, CCT6A, CD44, CD59, CDV3, CETN2, CFH, CFI, CHMP5, CNPY2, COPG2, COPS2, COX5A, CPQ, CRELD2, CSDE1, CSNK2A1, CSNK2A3, DARS2, DBI, DCN, DCTN2, DDT, DDX21, DDX3X, DYNC1H1, DYNLL2, ECI1, EHBP1L1, EHHADH, EIF2AK2, EIF3C, EIF3CL, EIF3E, EMILIN1, ESRP1, EXOC4, F2, FAM107B, FAM3C, FARSB, FBP1, FBP2, FKBP2, FKBP3, GART, GOLM1, GON7, GOSR1, GOT1, GPX3, GSTM2, GUSB, H1-10, H1-3, H1-4, H2BC13, H2BC26, H2BC3, HEBP1, HPX, HSBP1, HSD17B12, HSP90AB1, IGF2R, IGFBP2, IGLL5, IMMT, JPT1, KGD4, KIF13B, LACTB, LAMP2, LGMN, LHPP, LUM, LYZ, MACF1, MANF, MCCC1, MCFD2, MCM6, MESD, MXRA7, MYL9, MYO5C, MZB1, NAA15, NAXE, NBEAL2, NDUFA2, NDUFA7, NDUFS4, NHERF2, NIF3L1, NQO1, NSUN2, NUCB2, NUTF2, OAS3, OXCT1, P4HB, PC, PCYOX1, PDAP1, PDCD5, PDCD6, PEA15, PEBP1, PGC, PGM5, PHB1, PHB2, PKM, PNPT1, PON1, PPP2CB, PPP4R1, PRDX4, PRKAR2B, PRKCSH, PSMC5, PSMD11, PSMD13, PSMD2, PTPA, PURA, PYCR2, PYM1, RAB3GAP1, RAB3GAP2, RAD23A, RAD23B, RARS1, RBM25, RER1, RNF213, RPE, RPLP2, RPS10, RPS3, RRBP1, S100A13, SARNP, SART3, SCRIB, SCRN1, SEC22B, SEC23A, SEC24A, SEC24C, SET, SF1, SH3BGRL, SLC44A2, SLC4A1, SNRNP200, SNRNP40, SOD3, SPAG7, SPTBN2, STAT6, STOML2, STX12, SYNPO2, TBCA, TF, TFRC, TGOLN2, TOMM40, TP53BP1, TPD52, TPM1, TPM2, TPM3, TPM4, TSLIG3A, TUBA3C, TUBA3D, TUBA3E, TUBA4A, TUBA8, TWF1, UBA5, UNC45A, UQCRB, USP9X, WDR77, ZYX

Column: mmc2.docx-3-Unnamed_0
Genes (23): ABCE1, ALDH18A1, ATP2A2, CARS1, CCT6A, CSDE1, DDX21, DDX3X, EHHADH, EIF3E, HSP90AB1, NSUN2, PHB1, PHB2, PKM, PSMC5, PSMD11, RARS1, RPS10, RPS3, SEC23A, SLC44A2, TOMM40
